Paper: PMC9666429
Source: Rummagene, which extracts columns of genes from supplementary tables. Genes are given as human symbols even where the study used another organism, and not in the table's order.

Column: 41467_2022_34730_MOESM4_ESM.xlsx-D3WB_vs_D3-Gene_ID
Caption: STM-derived mesenchymal cells, involved in embryonic liver development30 and PE4, including BNC2, IGFBP3, GATA4, MAB2**1**  Supplementary Data 1
Genes (373): TENT5C, MYO5C, MMP11, HOXA1, ENTPD8, SLC44A3, GFOD1, VEPH1, CHRNA3, TNFRSF10D, EXOC6, RASGEF1B, GASK1B, NCOA5, FBLN2, WDR31, MBP, SLC30A1, B3GAT1, NOAZFP, NDUFAF3, SIX5, TJP3, NDUFV2, PRMT2, CD83, EML1, CDKN1A, MT1F, COL11A1, HGSNAT, DPPA2, CADPS, MT1G, COL9A1, SEMA6D, EDN3, STC2, KCNK13, NR5A2, MCC, MSGN1, RIC8A, IFT70B, MAP1A, AMOT, SYNPO, KANK2, CTNNBIP1, PSTPIP1, FAM156A, DHRS3, SLC9A8, HAS1, EXOC7, MXD4, EHBP1L1, ADAT2, NTS, PTPN5, ARHGAP18, CD1D, ALPL, NT5E, BCL3, GOLGA2, IGFBP4, UBXN2B, C6orf132, C3orf80, ROR1, CCKBR, COBL, PCDH17, SLC17A9, RASSF1, LIF, SLC13A3, NFXL1, MOXD1, HOPX, TSPAN17, CPPED1, CNTNAP4, GAS2L1, NOG, MYO18B, ABCC6, NIPAL2, MEGF6, OPTN, BUD23, STX1A, CCDC154, TLE1, KLHL14, C1orf115, LIN7C, TRIM17, ELAVL4, RNF175, MTHFR, NPM2, EEPD1, LPIN1, SYNGR2, HHIP, MT1H, SHISA8, TRIM2, HOXA2, CXXC4, DNAJC6, UQCC1, TENM1, KRT8, EHHADH, CACNA1I, RPS6KA2, CLBA1, TMEM184A, ACADSB, IFFO2, HLTF, DYRK1B, ACER3, MT1X, NR1H2, CPT2, TMEM50A, PLA2G6, SMARCAD1, FRAT1, NKX3-2, CHD9NB, ETNK2, SNAPC1, DST, RASL12, RALGPS1, SKAP2, GRK5, FYB2, MSX1, ATP1A4, NBEAL2, ABTB1, TMEM263, SERP1, EPHB1, SGIP1, EFCC1, HAPLN3, COTL1, OVOL2, SLC40A1, ZC3H6, IQGAP2, PCSK1, CAMLG, PLEKHG2, CDKN2B, COL4A6, HOXD1, MT2A, EDAR, SLC38A7, ZC3H4, TRMT11, VAX1, EPPK1, PROM2, SLCO2A1, MEST, PDK2, CRHR1, KIT, SYT14, E2F8, MYBPC1, RNF182, RAD52, IQCE, PAMR1, CFD, SYTL5, IGFBP5, SLC35F2, SUMF1, TMEM144, SLC25A5, ZNF707, CHTF8, SORBS2, ADAMTS10, ADAMTSL2, PLCB4, ANO1, ICAM5, PTP4A2, ZNF831, FOXA1, FGFR4, PDGFC, DLL1, PSEN2, RTN1, PROM1, LIMS2, DDX10, ACACB, TMPRSS9, EPB41L4A, MT1E, CNKSR2, VGLL3, PTCH1, KIF12, RSAD1, TNFRSF9, SHE, ZDHHC1, ARHGAP45, BTBD9, HLA-A, CTSV, ZMYM4, CEP170B, SAMD4A, DGAT2, NELL2, MTG1, CHRNB4, TCEAL7, ZBTB42, PRDM1, LONRF3, DDB2, LRRC70, NBPF3, HSPB8, SPHK2, SLC34A3, CMBL, ASAP3, TRH, CDX2, VIL1, CNTFR, NDOR1, NUP62CL, GPR55, LCMT2, VRK3, MAX, BRINP1, CHCHD6, FN1, DRAM1, HS6ST1, TNFRSF10B, STMN3, SLC30A4, TDRD7, NOB1, SACK1H, WNT5B, CNP, MAMLD1, PWWP3B, GNAS, PLXNA4, METTL22, ARRDC3, VMAC, STXBP6, TSHZ1, ERG, TYRO3, HOXA3, SORBS1, DAB2, SLC15A3, CREB5, MREG, CA12, PDE3A, HOXA4, ZNF512B, B2M, COL23A1, MN1, TAL2, AXIN2, CCND2, ALDH1A2, KCNE3, RFTN2, EHD3, ITGA3, MCRS1, TNFRSF1B, COL2A1, H1-4, LCORL, CAPN9, SIMC1, TRPS1, LEF1, MATN3, TCF19, CELF2, SH2D3C, EFNB2, MAP2K6, PLEKHA7, ZFP36L1, FOXJ1, ULK1, FXYD5, RHPN2, KLF9, DKK3, ITPR1, RSL1D1, RCAN3, PDE11A, TAF1D, LLGL2, ITM2A, C5, PYGL, FOXI2, CBX7, CDH22, ACADM, N4BP3, NUTM2D, FMN1, CYB5A, TMEM68, DUSP8, SPIN4, PRTFDC1, RND1, GLS, STS, EME2, PROCR, RASSF10, TMEM170B, SAXO4, AGL, VDAC2, BCAR3, GNG4, PLEKHB1, RTL5, ANXA11, ATP9A, DDRGK1, FLI1, DGKK, RUNX2, CELSR2, RDH5, XYLT1, RAB15, JUND, GDF15, GPC3, SLITRK6, FGF18

Column: 41467_2022_34730_MOESM4_ESM.xlsx-D3WB_vs_D3-Gene_Symbol
Caption: STM-derived mesenchymal cells, involved in embryonic liver development30 and PE4, including BNC2, IGFBP3, GATA4, MAB2**1**  Supplementary Data 1
Genes (373): TSHZ1, ITGA3, SLC30A4, DRAM1, FN1, RSAD1, RIC8A, GLS, EFNB2, NUTM2D, SLC15A3, FGF18, MT2A, RTL5, PTCH1, RDH5, KIF12, CBX7, EPPK1, HOXD1, CHRNA3, ZFP36L1, ABTB1, EHD3, MCRS1, ADAT2, DYRK1B, KLF9, CDX2, BUD23, TNFRSF10D, SLC17A9, SNAPC1, LIMS2, BCL3, MTG1, MYO18B, CD83, RASL12, SYT14, MXD4, RPS6KA2, ZNF512B, ETNK2, RASSF10, C6orf132, MBP, FOXJ1, ACACB, TSPAN17, MEGF6, EME2, CAPN9, PRDM1, GNG4, SHISA8, FOXA1, PTP4A2, VEPH1, DPPA2, TRIM2, FXYD5, TAF1D, GDF15, ANXA11, EDN3, SKAP2, TYRO3, ASAP3, NR5A2, AGL, ADAMTS10, COBL, PRMT2, FBLN2, RNF182, SUMF1, TDRD7, SAMD4A, C5, VAX1, CELSR2, COL9A1, MT1H, GOLGA2, CCND2, DDRGK1, PLEKHB1, BCAR3, CPT2, NBPF3, VDAC2, UBXN2B, HOXA3, DST, NOAZFP, KCNK13, DDX10, COL23A1, STX1A, COTL1, PAMR1, PSEN2, ZC3H4, PYGL, HOXA1, ROR1, SLC9A8, ZNF707, DUSP8, HSPB8, SPIN4, TJP3, N4BP3, SLC40A1, DGKK, CXXC4, VGLL3, RASSF1, ZDHHC1, TMPRSS9, NBEAL2, MATN3, MREG, CNTNAP4, RFTN2, MMP11, CFD, RASGEF1B, RAD52, MAX, RND1, CELF2, SORBS2, CDKN2B, TNFRSF1B, CHRNB4, MAP2K6, SAXO4, NOB1, NCOA5, PLCB4, PDE11A, JUND, HOXA2, ERG, SGIP1, RSL1D1, GFOD1, PRTFDC1, EML1, PDGFC, TNFRSF9, ICAM5, CMBL, C1orf115, FMN1, HAPLN3, PWWP3B, METTL22, PROM1, NFXL1, PDE3A, TMEM184A, STMN3, SLC25A5, GPR55, FYB2, EEPD1, FGFR4, SLC13A3, LCMT2, NR1H2, TMEM170B, SEMA6D, ACER3, TENM1, WNT5B, C3orf80, BTBD9, NIPAL2, XYLT1, CREB5, TCEAL7, CHTF8, KRT8, MT1G, NUP62CL, FLI1, SORBS1, PLXNA4, SLCO2A1, PSTPIP1, GRK5, CNP, NT5E, ZNF831, EHBP1L1, STC2, MAP1A, HS6ST1, TRH, ATP1A4, NPM2, VRK3, BRINP1, SIMC1, CADPS, DAB2, LONRF3, CTSV, TAL2, EDAR, SLC35F2, PLEKHA7, TCF19, ARHGAP45, KLHL14, B2M, CTNNBIP1, HLTF, SLC34A3, AXIN2, HGSNAT, STS, EFCC1, ARRDC3, LLGL2, ENTPD8, TRIM17, NTS, PCSK1, MYBPC1, LPIN1, SLC30A1, RALGPS1, CNKSR2, GASK1B, VIL1, KCNE3, CEP170B, SYNPO, CDH22, CD1D, EPB41L4A, EXOC7, ZMYM4, ARHGAP18, B3GAT1, NDUFAF3, MCC, ANO1, TENT5C, WDR31, DGAT2, DDB2, CPPED1, SERP1, HOXA4, COL11A1, OVOL2, PTPN5, IGFBP4, CLBA1, SLITRK6, SMARCAD1, RAB15, HAS1, KIT, SYNGR2, FAM156A, ALPL, UQCC1, TMEM68, MAMLD1, OPTN, TLE1, SLC44A3, CHCHD6, VMAC, MT1F, RNF175, EXOC6, CAMLG, ZC3H6, ELAVL4, PCDH17, IQCE, H1-4, CRHR1, ACADM, TRMT11, SHE, SIX5, SH2D3C, ABCC6, TNFRSF10B, DKK3, ULK1, TMEM50A, ZBTB42, NDUFV2, GNAS, MT1E, LIN7C, LIF, PLA2G6, STXBP6, CACNA1I, SACK1H, RTN1, HOPX, EPHB1, CNTFR, DHRS3, MT1X, NDOR1, MOXD1, SLC38A7, HLA-A, TRPS1, TMEM144, SPHK2, RCAN3, PROM2, RUNX2, ALDH1A2, MTHFR, GPC3, IFFO2, GAS2L1, CCKBR, NOG, MSGN1, LCORL, NKX3-2, PROCR, MN1, NELL2, MYO5C, PDK2, FOXI2, ACADSB, MSX1, HOMEZ, SYTL5, TMEM263, KANK2, ADAMTSL2, COL2A1, ITM2A, IQGAP2, DLL1, RHPN2, MEST, CHN2, DNAJC6, CYB5A, FRAT1, ATP9A, COL4A6, E2F8, CA12, IGFBP5, LEF1, ITPR1, PLEKHG2, CCDC154, HHIP, AMOT, CDKN1A, LRRC70, EHHADH

Column: 41467_2022_34730_MOESM4_ESM.xlsx-D5WB_vs_D5-Gene_ID
Caption: STM-derived mesenchymal cells, involved in embryonic liver development30 and PE4, including BNC2, IGFBP3, GATA4, MAB2**1**  Supplementary Data 1
Genes (978): GRIN2A, CD247, RSAD1, GFPT2, THRB, PAOX, PBX3, FOXI2, MRC2, PLA2G6, HNF1B, OGDHL, AOAH, EEPD1, IL13RA1, MYBBP1A, GNG7, TBC1D4, CPNE2, GJA3, BOD1, BMPR2, OSBPL6, ST8SIA3, FGFR4, PLCL2, CORO2A, SLC30A4, COL19A1, RAC3, EDAR, NMU, RPS5, MAP3K5, ST6GAL2, TAGLN3, SLC35F1, LY6E, SPON1, RSPO4, ECSIT, TNFSF14, SLC24A4, MEST, GOLIM4, P3H2, JAM2, RTL5, SH2D5, EPB41L4A, XIRP1, CES1, AQP4, SFXN4, SYTL5, TIAM2, SORL1, CHRNA3, AOX1, HABP2, MBNL2, CD22, MDK, SOX18, GAP43, DKC1, SETD1B, TRIM27, EIF4A2, EPPK1, STUM, CTSB, PIK3R1, SPRY4, FOXI3, CHRNA7, GCK, RPSA, IKZF1, FADS6, IGSF10, SYNDIG1, MYO5B, PKHD1L1, FRMD4B, GALNT14, MEIS2, MGARP, NUCLEOLIN, EOMES, TRIM71, SLC25A48, ALS2, ARL9, PCDH19, NAB2, KCNA5, TYRO3, TLR2, COL6A2, PAPSS2, RNF170, ST3GAL5, B3GAT1, CCDC177, C12orf57, AMBP, OTX1, LGI1, SOX10, LAPTM4A, ADRA1B, DSCAM, TSPO, SDC4, GFRA2, ENTR1, TP53I11, TANC2, HOXA5, SYT7, TKT, SCN5A, FAT3, PKDCC, LPCAT3, CNR1, CACNA2D2, NMNAT2, SLC38A3, CISH, NRIP3, SYNJ2, SLC6A7, FMOD, MT1X, AKR1A1, TGFB1, RRP9, PRPH, ARID3C, STXBP6, CDYL2, TNRC18, SLC28A2, NRP2, GABBR1, MAF, DGKK, RBP1, SRPRB, ACKR3, BRINP1, FKBP4, MINAR1, AGL, FOLR1, TMPRSS9, COL6A3, PRKCH, HDAC9, SEMA6D, MLLT3, KCNQ3, NTMT1, COMTD1, KCNK12, PIP4K2A, PAX1, CCDC149, LPIN1, SOX3, BTN3A2, ZBTB46, NYAP1, PAK1IP1, HES7, PLSCR5, ATP2A3, N4BP3, JAG1, C18orf54, FZD5, PAQR4, RABGGTB, C1GALT1, TSPAN2, HOXA3, PDZRN4, SULT1A1, ENOPH1, ACSL1, ENC1, CASP8AP2, EHBP1L1, MUC4, PAMR1, YBX2, IGF1R, EYA1, F3, USP3, SLC6A15, CTIF, WDFY2, STAMBPL1, STAR, EXTL1, DLK1, CLU, RASSF3, PDP1, PANX2, L1CAM, IQSEC2, GRIA4, ADAT2, FREM2, DUSP6, GABRB1, YARS1, ARK2C, ETV1, SLC46A3, ABCA7, EFNA5, HMOX1, FHDC1, ADCYAP1R1, NOP56, SKAP2, HLF, RASL12, HOXB8, CPXM1, ZNF816, ZNF611, ENTREP2, RRS1, MT1E, MYSM1, VEZT, NEO1, BMP2, NTF4, AQP1, MPC2, SNX24, FJX1, LAMC2, AOC2, TMSB4Y, HYDIN, FARSB, CA12, CITED4, RBM24, GCFC2, EYA2, BZW2, PTGIS, RND3, CAVIN3, UCK1, WDR12, F2, TEX15, CDC42EP5, SALL4, PCDH18, SBK2, ATP9A, ASIC4, MFAP3L, ANPEP, PUS1, CLVS2, GPR37, RTN2, ACACA, RPLP0, STRIP2, CPA1, SDC3, MYOCD, SHANK1, DLGAP3, DCTPP1, ATP10D, ANTKMT, PHYHIP, TSPAN18, RDH10, ELAPOR2, ITGA5, TFAP4, COL11A1, KCNK13, SPTBN5, SLC19A2, RNF152, NEK8, SQLE, VAV3, CMBL, ALOX5, GRM8, LPAR3, COL13A1, ADAMTS15, CD7, NR5A2, XYLT1, CCDC80, NPY1R, LRRC15, EFNA1, DUSP9, GUCY1A2, CD320, IGFBP6, TNFRSF21, RPIA, AMPD3, OXGR1, SNAI2, SSC5D, CGN, MYC, CORO2B, GPATCH4, ZCCHC18, KCNJ5, MESP1, SERPINF2, DYNLT3, C1QTNF1, SLIT3, CDH22, IGFBP3, RBFOX1, ALKAL2, LIF, TNFRSF11A, FRMPD3, NAAA, ABCG1, ZNF703, SYNE3, MOK, CAMLG, EIF4EBP1, CHST9, TNNT2, QTRT1, SERHL2, HDAC1, FAH, SGCD, SEL1L3, IHH, CREB3L1, HOXB1, IFI6, TLCD4, BCHE, RGMA, HOXC4, SERPING1, LTBP2, CAPN14, CACNA2D4, RFX6, ROBO2, CCDC86, BNC2, KAZN, PNMA2, PAX9, TSKU, NOCT, RAPH1, HS3ST3B1, FGD6, PSAPL1, TTC39C, ZFHX3, CALB1, DHRS3, PLCXD3, CDC42EP3, AOC3, LNX1, GJA4, CLDN1, HBP1, SLC25A3, DNAAF11, MYL7, TRABD, NCBP2, MMP16, SEMA5A, FAM78A, GATA4, SLCO5A1, KCNK5, STON2, BMPER, KIRREL2, IFITM2, PABPC4, PIP4K2B, NCOA1, HOXA1, SHISA2, ZPR1, DGKQ, FILIP1, SLC27A2, PBX2, ZNF831, CRMP1, TERF1, GRAMD1C, EHD2, ISL2, ITGA11, PLPP3, SLC49A4, C15orf61, TAFA4, HYCC2, GRAP2, ARHGAP23, CXXC4, TMEM120B, ARHGEF19, C6orf132, EIF4E1B, PDE4D, PTX3, GMPS, RPL10, KRT7, SMOC2, PCOLCE, AGRN, SNTB1, PLXDC2, CLPB, TNS2, CITED2, RACK1, INKA2, NFKBIZ, C10orf71, WLS, CEACAM21, MRPL17, TMEM97, RELN, C3, NOB1, SLC19A1, DACH1, ARHGAP31, IKZF2, HLCS, RNF182, TNFSF4, CDIN1, SCN4B, IFT70A, CD24, PRODH2, SUSD3, ADISSP, CCDC60, IL4R, SLC25A5, RPS4Y1, ATP1A2, VIPR1, PRELP, L3MBTL3, NRBP2, GABRB3, MCHR1, SALL1, ADGRL2, BCO2, LAMP5, TGFBI, NSG1, TWIST1, NXN, NEBL, MTTP, ALX4, HS3ST5, SULF2, ITPRID1, TIGD2, NOP53, CCDC85B, PAICS, FAM216A, NR2F1, CORIN, PXN, SPATA6, SCN3B, TMEM120A, NUDT11, GHR, BCAR3, ADAMTSL4, GRIK3, LRIG1, MYDGF, PLCH1, LGALS12, FRY, XKR7, CYP26C1, TRIM14, PCDH1, EIF3B, SLC25A30, B3GNT8, PLAGL1, APLN, MCF2L2, ALG1L2, SATB2, DGKB, RPS2, PTPN5, ST7, GIPC3, POU2AF1, NCCRP1, FGF18, COL11A2, RPP25, ADAMTS3, SOX9, CREM, SRI, SRPX, ARHGAP22, PRODH, CSDC2, CCDC78, PPL, NMNAT3, VWA1, MAML3, FIBIN, REC8, OLFML2A, EFCC1, CDX2, LINGO2, HAGHL, GUCY1A1, SLC35F2, RIPPLY1, KCNJ3, GPRASP3, TOMM20, FAM3A, IL6R, KIRREL3, BCL11A, ADAMTSL3, VWA5A, FIGN, ARHGAP44, ADCY8, NXPH3, HUNK, CNTNAP1, TSPOAP1, SIX1, RPS15, TMEM229A, MYO1D, CTU2, PYCR1, SKIDA1, EEF1E1, NKX2-2, SCUBE3, NRXN3, FPGT-TNNI3K, PLA2G4A, YBX3, MCC, IVNS1ABP, EGFLAM, RPL41, FAM222A, PTPN3, STRA6, SCN8A, XCL1, RPS9, ROR1, SELE, RIPOR3, COLEC12, GTF3A, DISP3, BEND4, GJA5, HSPB8, SOX5, SLC19A3, SHISAL1, DDX10, PTPRT, SLC35B3, OTX2, CER1, ALDH18A1, RCAN3, B3GALT1, PODN, CALCOCO1, HBE1, LRRTM1, CELF2, FOXC1, HERC3, KCNJ4, PLEC, RPS27, RASSF8, HLX, TNR, B3GNT9, MYCN, APOA1, SCFD2, DCLK2, METRN, FBXO17, MPP1, TAP2, LEF1, AFAP1L1, FGB, CACHD1, GYPE, MBNL1, PRICKLE2, SOAT2, ANKRD36B, MANEAL, EHD3, IDS, DMBX1, CD6, POLR1E, SBSPON, RNF207, FERMT2, RARA, SCRG1, THEM4, CTNND2, NGEF, BOP1, CRX, GRAMD1B, MAP1A, TECRL, SEMA5B, ZNF347, MT1G, TMPRSS13, EMX1, MAB21L2, SLC8A2, DAG1, ADAMTS9, CPE, FRMD8, BARX2, FOXO1, KCNA1, MBD1, SPON2, VARS1, GNL3, IGSF21, FN1, KLHL14, RANBP17, RSL1D1, RPS28, RBM47, LGR6, SRPK1, SIPA1, HMOX2, ITGA3, HACD2, RABEPK, CCDC69, KANK2, AMPH, PCSK2, TOX, PSKH2, ATOH8, DAB1, AKAP12, ADAM28, ZIC3, COL22A1, GABRP, RASGRP1, SPP1, COL3A1, TMT1A, RAB3A, GUCY1B1, NDUFAF3, MRPS2, HEY2, IRF8, FBXO2, UCK2, DTX1, HOXB6, TMEM178B, GBX2, PPP2R2B, PELI1, ARHGEF40, GRIP2, ASS1, ACTN2, PRMT2IP, NOP16, KIAA0319, RTN4RL1, GDF6, SPX, GYPB, WFIKKN1, ADGRF3, THBD, CADPS, LHX8, SOX21, NEDD9, PLCB1, PHF24, PDZK1, ALKBH2, GNAI2, DACT2, ATP1B1, PSD4, HOXB7, CFLAR, GNG2, FLRT3, PRXL2A, ELMO1, ZNF385C, NTN4, KREMEN2, COL6A1, FAM20A, ONECUT2, CHRNB4, DKK3, MT2A, CCDC184, FUNDC2, TSHZ1, ACHE, GFRA3, PREX1, ETV5, NQO2, ACADSB, IQGAP2, LIMCH1, PLXNA4, NKX2-8, PRICKLE1, EPSTI1, EPHB2, COLEC11, DGAT2, OSBPL3, CST1, ADAMTS5, PDE4A, NHS, ADAMTS10, NEDD4L, ISOC2, PITPNM1, BYSL, ALX3, BLCAP, RINL, DENND2C, MNX1, NUAK1, ISX, AQP3, BMF, SSR3, CPEB2, NAV1, KHDRBS2, RIPPLY3, CAPN13, NKX2-6, PCSK9, PDE11A, CSPG4, TMEM50A, RRP15, COL24A1, SLITRK4, RPS19, HOXA4, CADM1, NKX3-1, ATIC, RCOR2, ZFPM1, ATP2C1, NFAM1, TSPAN11, CLMN, CSF1, FOXF1, CACNA2D3, MMP11, ZSWIM8, EEF2KMT, CXXC1, NCKAP1L, MAGEB3, TRHDE, P2RY14, CSRP2, IMPDH2, SHISA6, FAM53B, PCDH8, SPSB1, SLC38A5, FTCD, KCNJ16, DUSP8, JPT1, ARHGEF6, CEP131, STOM, MYORG, COL4A6, LRIG3, HAS2, KCP, MICALL2, PAX7, GPC2, PNMT, MAGI3, SCGB1A1, NRG1, PUSL1, FARP1, JPH3, GDF15, FNDC5, TMEM171, CTU1, VLDLR, CREG1, RGL2, GLS, MPST, TMEM132B, HOXA2, COL2A1, CD74, IRF2BP2, PCDH10, APCDD1L, GPAM, KCNC3, SPSB4, COTL1, RXRA, HPDL, ZFHX4, SMAGP, ROR2, REXO2, SYNPO, UNC13A, COL6A6, PLAT, ISM2, ELAPOR1, DCDC2, ZC3H12B, BEST2, SERINC3, DERL3, DDIT4L, TRIB2, NKAIN1, MEOX1, ITGA8, NFATC1, PLEKHH3, SLU7, DLC1, LASP1, B3GLCT, PPP1R1B, RPRM, PLXND1, AUTS2, ICOSLG, ITPR1, CPLX2, EBF2, CHCHD6, GATA2, CTSC, EXOSC4, LBH, LRAT, NUDT10, C2CD4C, ISM1, ITIH5, BMP7, PKIG, DCXR, LOXL2, TC2N, PDZD2, DOCK11, CENPV, AHNAK2, SPOCK3, CEP170B, ZNF28, ATF7IP2, CDV3, DDC, XKRX, PPA1, EIF3F, PRELID3B, SERINC5, NR2F2, C2CD4B, PPRC1, PHKA1, FYB2, MCRIP2, UBA7

Column: 41467_2022_34730_MOESM4_ESM.xlsx-D5WB_vs_D5-Gene_Symbol
Caption: STM-derived mesenchymal cells, involved in embryonic liver development30 and PE4, including BNC2, IGFBP3, GATA4, MAB2**1**  Supplementary Data 1
Genes (977): PLCXD3, SLC25A30, COL6A2, CDH22, PAX7, ZFHX4, SEMA5B, BYSL, MPC2, P2RY14, KIRREL2, BLCAP, CPE, MEIS2, GABBR1, FOXI3, ARID3C, MDK, FZD5, L1CAM, MNX1, PSAPL1, SLC28A2, EYA2, FN1, DLK1, FAT3, RBP1, SCN8A, GNG7, TMEM171, BEST2, CSF1, ANTKMT, NOB1, DAB1, CALB1, SLC8A2, DENND2C, DTX1, GNL3, GHR, SIX1, FAM3A, GCFC2, EIF4EBP1, HOXB1, RAPH1, NCCRP1, GFRA3, HAGHL, LPIN1, NOP53, ATP10D, DDX10, GRAMD1C, RND3, NOP16, RNF152, SLC35B3, MT1E, TIGD2, BCO2, MYCN, ATP2C1, RRP9, FJX1, SEL1L3, PUSL1, JPH3, CADM1, STRIP2, RRP15, PCDH10, ETV5, TKT, MYBBP1A, FRY, CTIF, SUSD3, ARHGEF6, SHISA6, GYPE, TMSB4Y, PAICS, IKZF1, SLC6A7, SERHL2, TRIB2, AFAP1L1, MYDGF, ARK2C, SNX24, ADAM28, KLHL14, COL3A1, IKZF2, HDAC9, FAM216A, MYO1D, SERINC5, TAGLN3, GRAMD1B, RIPOR3, CALCOCO1, RXRA, PHF24, NFATC1, FRMD8, ZNF611, DNAAF11, AOC3, CAPN13, RACK1, DACT2, GFRA2, C18orf54, TLCD4, CDYL2, KRT7, BMPR2, GTF3A, FHDC1, L3MBTL3, DDIT4L, GAP43, DISP3, IFT70A, MYOCD, LTBP2, ARHGEF19, HMOX1, MAP3K5, BARX2, LRRC15, ADAMTSL4, PLSCR5, ABCA7, C15orf61, CPNE2, ADAMTS15, ZNF816, PHYHIP, SOX5, NAAA, POU2AF1, PABPC4, HYCC2, KCNK5, NAV1, BEND4, LRRTM1, KREMEN2, SERINC3, DERL3, SNAI2, GDF6, AQP4, SDC4, COL11A2, B3GALT1, THRB, CREB3L1, ITGA11, VWA5A, ALG1L2, CFLAR, IRF8, PODN, SLC30A4, NMNAT2, ADAMTS3, THBD, RPS27, FMOD, MBNL1, FUNDC2, SYNDIG1, CADPS, FBXO17, JPT1, PAMR1, TNFSF4, RPS9, TFAP4, YBX3, STXBP6, ACHE, ELAPOR1, C1QTNF1, HACD2, NR5A2, IFI6, RIPPLY3, EIF4E1B, LNX1, P3H2, HNF1B, DGKB, GJA5, DDC, GJA3, LAPTM4A, CREM, GCK, RANBP17, AOAH, BMF, FIGN, ARHGAP31, KCNK13, CTSC, PRKCH, PDZD2, SOX3, SCN4B, COL13A1, OGDHL, PHKA1, REXO2, NCKAP1L, SPON2, DMBX1, YBX2, RNF182, RTN4RL1, CDC42EP5, PLCB1, AUTS2, ATP2A3, SCN3B, TMEM132B, AGRN, ELMO1, AQP3, PKIG, SALL4, UCK2, FAM222A, GABRB3, FGF18, TAFA4, SEMA5A, CACHD1, EGFLAM, TGFB1, VWA1, SORL1, HOXA3, GRIA4, MMP11, CYP26C1, TGFBI, ADAMTS10, DCTPP1, LPCAT3, RRS1, RPS15, PPA1, QTRT1, SOX9, HLX, FGFR4, FLRT3, PDE11A, LHX8, CD74, SH2D5, COL6A6, KHDRBS2, SLIT3, DKC1, SLC25A48, CA12, EFNA1, RIPPLY1, TBC1D4, HYDIN, ATF7IP2, SLC6A15, ENOPH1, MPP1, NEK8, DACH1, SLC24A4, HEY2, APLN, TRIM14, CSPG4, SHANK1, DCXR, RBM24, RABEPK, STAR, SSR3, HAS2, IQSEC2, TNFRSF11A, CD247, NKAIN1, SOX10, CCDC149, GRIK3, PYCR1, SKAP2, ALKAL2, GABRB1, IGSF10, HOXC4, HOXA2, RAC3, WDFY2, ATOH8, RARA, AQP1, ANPEP, PPL, SHISAL1, GPATCH4, FPGT-TNNI3K, CCDC69, WDR12, CLPB, TSHZ1, EPSTI1, POLR1E, B3GAT1, PKDCC, FOXF1, NPY1R, CCDC80, FAH, GMPS, FOXC1, TSPAN18, RFX6, SBSPON, RASL12, HLCS, TMPRSS9, STRA6, ADAMTS9, PXN, GABRP, LASP1, NKX2-6, VARS1, APOA1, DGAT2, SGCD, SPATA6, KCP, HOXA5, CDC42EP3, PREX1, PTPN3, PDZK1, EOMES, FOLR1, NOP56, RCOR2, STUM, WLS, C12orf57, GNAI2, ALOX5, IFITM2, MAGEB3, RNF207, TNFRSF21, PLA2G6, SMOC2, ALX4, KCNA1, VEZT, CHST9, YARS1, PTX3, KAZN, PAX9, CLMN, DCLK2, MEST, ADAT2, SLU7, COL2A1, CPLX2, ZNF831, NRIP3, MOK, SLC38A3, OSBPL6, NRP2, RSAD1, NKX3-1, CTNND2, RASSF8, SEMA6D, PLA2G4A, SSC5D, NTN4, XIRP1, GOLIM4, IGFBP6, TTC39C, MYORG, CHCHD6, GRM8, CGN, BMPER, SLC25A5, KANK2, ADCYAP1R1, FREM2, ATIC, PAPSS2, CPA1, MRC2, GLS, PUS1, LEF1, CTU1, PAQR4, TMPRSS13, MT2A, KCNJ3, ZBTB46, ATP9A, PCDH8, TYRO3, GRIN2A, MRPL17, RCAN3, SETD1B, TOX, TNFSF14, HLF, RPP25, LY6E, ZFPM1, NR2F1, NEDD4L, NUCLEOLIN, STON2, MT1X, PCDH18, IRF2BP2, CITED4, MEOX1, PAX1, RSL1D1, HOXA1, FOXI2, BCAR3, MCRIP2, PDZRN4, MLLT3, FIBIN, PSD4, ZCCHC18, MESP1, AMPD3, RPS4Y1, DLC1, PDE4A, N4BP3, ONECUT2, HS3ST3B1, SERPING1, CRMP1, SERPINF2, RBFOX1, EIF3B, FAM20A, NR2F2, CITED2, CASP8AP2, PCOLCE, HUNK, SLC27A2, HDAC1, ITIH5, SALL1, RTN2, PPP1R1B, GUCY1B1, BMP7, LINGO2, CDX2, CPXM1, CREG1, TC2N, STAMBPL1, PLCH1, FTCD, ELAPOR2, LIMCH1, IGF1R, ISOC2, SPSB1, DAG1, IHH, CCDC85B, LPAR3, RPS5, FAM53B, BOP1, MRPS2, PCDH1, DYNLT3, ZNF28, GJA4, DKK3, COL6A1, TMEM97, FADS6, NMNAT3, SIPA1, NRG1, CLU, IVNS1ABP, CXXC4, RELN, CCDC184, RPRM, JAG1, PRICKLE1, PRMT2IP, CD6, COL24A1, ARHGAP23, TMEM120B, CORO2A, SULT1A1, PLEC, IMPDH2, DOCK11, SHISA2, TMT1A, CEP131, SCGB1A1, PCSK2, LGI1, AKR1A1, SCRG1, SRPRB, NMU, RTL5, C10orf71, C2CD4B, GPAM, PRICKLE2, LRIG1, MGARP, XCL1, EFCC1, SLC19A1, SLC19A3, NYAP1, MCF2L2, GUCY1A1, AMBP, TWIST1, XKRX, CEACAM21, HMOX2, ROBO2, ARHGEF40, PTPRT, PKHD1L1, RNF170, MUC4, ZNF347, UBA7, CELF2, SCFD2, ZIC3, TSKU, CD320, BOD1, HERC3, C3, PTPN5, CAMLG, GDF15, BCHE, ZFHX3, IL4R, ADGRF3, ITPRID1, EPPK1, COL11A1, BRINP1, SPX, PANX2, SPON1, GFPT2, IGSF21, TANC2, SOAT2, SLCO5A1, TLR2, ZC3H12B, NFKBIZ, FOXO1, SPP1, PPRC1, IQGAP2, IGFBP3, IL13RA1, HOXB6, ICOSLG, CACNA2D2, GNG2, MT1G, RBM47, NOCT, RPS2, PLPP3, PRXL2A, ENTREP2, ATP1A2, FRMD4B, ROR2, CCDC78, WFIKKN1, TMEM50A, ENTR1, SRPX, ETV1, ACSL1, TSPAN11, CLVS2, EHD3, SQLE, SLC35F2, COLEC12, COMTD1, EHBP1L1, TEX15, NCBP2, DUSP6, GIPC3, CPEB2, PLXNA4, GRIP2, CSDC2, ACADSB, SLC35F1, MAML3, F2, PITPNM1, CST1, RPSA, CTU2, CXXC1, AOX1, GUCY1A2, LRIG3, NDUFAF3, SPOCK3, GATA4, SULF2, EPHB2, TMEM120A, COL4A6, CLDN1, NXN, PCSK9, CAVIN3, B3GLCT, CSRP2, ZPR1, CACNA2D4, NUDT10, ASS1, MYSM1, TMEM229A, CORIN, ALS2, OLFML2A, NKX2-8, GATA2, NHS, RDH10, EEF1E1, NEDD9, B3GNT8, ASIC4, GPC2, CD7, DUSP9, EBF2, ISL2, PLXDC2, CCDC86, SNTB1, PBX2, PLAGL1, TNS2, SYTL5, TNNT2, LOXL2, KCNA5, UNC13A, TNR, RPL41, DHRS3, HBE1, VAV3, HES7, RPL10, EMX1, KCNJ5, B3GNT9, TSPAN2, ACKR3, AGL, PIP4K2B, CES1, SOX21, SELE, CTSB, NGEF, NTF4, SATB2, GYPB, TERF1, NRBP2, PTGIS, GRAP2, PDP1, KCNJ16, AHNAK2, MTTP, MINAR1, PELI1, TSPO, ACTN2, MAB21L2, HPDL, RGL2, HOXB8, MBNL2, MANEAL, COL6A3, MAGI3, HOXB7, SPTBN5, KIAA0319, KCNJ4, NSG1, SYNPO, HBP1, PBX3, IL6R, EPB41L4A, ALKBH2, EIF4A2, MYL7, ARHGAP22, SOX18, FNDC5, JAM2, KCNC3, FGD6, ZSWIM8, MFAP3L, RGMA, CHRNA3, TOMM20, PRELP, ST7, CRX, CISH, ITGA3, ROR1, CHRNB4, CORO2B, LBH, UCK1, NCOA1, ST3GAL5, SLITRK4, PCDH19, ITGA5, AKAP12, AMPH, SMAGP, MBD1, TSPOAP1, PPP2R2B, ARHGAP44, ZNF703, LGALS12, ISM2, VLDLR, EHD2, COLEC11, ADAMTS5, ADAMTSL3, PIK3R1, NUAK1, RPS28, MAF, SCN5A, BCL11A, ADGRL2, KCNQ3, FRMPD3, SYNE3, ADISSP, KCNK12, CD24, XKR7, ITGA8, MYC, CMBL, CACNA2D3, PIP4K2A, NKX2-2, TECRL, HSPB8, LIF, OSBPL3, ALDH18A1, CDIN1, TRIM71, PAK1IP1, OXGR1, ITPR1, COL22A1, ABCG1, PLCL2, NEO1, CCDC60, OTX2, BNC2, AOC2, NEBL, EIF3F, TRABD, EFNA5, ALX3, CDV3, GALNT14, COL19A1, LAMC2, KIRREL3, CD22, SPRY4, ADCY8, DCDC2, DGKK, RASSF3, RABGGTB, HOXA4, EEF2KMT, NTMT1, GBX2, VIPR1, REC8, BMP2, CER1, EXOSC4, TRHDE, FERMT2, ST6GAL2, FYB2, SCUBE3, CCDC177, SRPK1, PNMA2, CHRNA7, PLAT, SKIDA1, FBXO2, C6orf132, CAPN14, SYNJ2, PSKH2, CENPV, MICALL2, SRI, DGKQ, SLC38A5, HS3ST5, HABP2, PLEKHH3, TP53I11, NXPH3, GPRASP3, MAP1A, RPS19, INKA2, PAOX, NUDT11, SDC3, DLGAP3, SYT7, TMEM178B, ECSIT, LGR6, MPST, FARP1, FGB, GPR37, MMP16, ISX, NQO2, RSPO4, CEP170B, ENC1, NFAM1, MYO5B, BZW2, MCC, PDE4D, CNR1, FILIP1, C1GALT1, METRN, BTN3A2, PRPH, TAP2, F3, SLC19A2, DUSP8, PRELID3B, NRXN3, PLXND1, FAM78A, XYLT1, TNRC18, RPLP0, MCHR1, SLC25A3, SPSB4, CNTNAP1, ST8SIA3, EDAR, RPIA, COTL1, SFXN4, ZNF385C, IDS, FARSB, RASGRP1, FKBP4, RINL, PNMT, SLC49A4, ACACA, DSCAM, ADRA1B, LAMP5, EXTL1, THEM4, EYA1, OTX1, TIAM2, ARL9, C2CD4C, TRIM27, ISM1, SBK2, ANKRD36B, PRODH2, STOM, NAB2, ATP1B1, USP3, LRAT, EEPD1, RAB3A, APCDD1L, SLC46A3
